Paper: PMC5379520
Source: Rummagene, which extracts columns of genes from supplementary tables. Genes are given as human symbols even where the study used another organism, and not in the table's order.

Column: 12967_2017_1173_MOESM2_ESM.docx-0-GENE_NAME
Caption: patients and were deposited in the human genome mutation database (HGMD: http://www.biobase-international.com/) (Additional file **2**)  Additional file 2: Table S2. Information of twenty-nine candidate genes
Genes (29): FGF10, CFC1, NKX2-6, NODAL, FOXH1, GATA4, TBX1, HAND1, GATA5, HAND2, TFAP2B, WDR5, CITED2, ZIC3, ZFPM2, CRELD1, GDF1, IRX4, TBX5, TLL1, NKX2-5, TBX2, GATA6, TBX20, PITX2, GJA5, ALDH1A2, NEXN, JAG1
